Gene lists read by software from the paper's tables and supplementary files (Rummagene). Names were converted to human gene symbols, whatever the organism studied; row order is not kept.

Genes (2240): GRIA3 AP1G2 KCTD1 ATP9B HBS1L YY1 HOXA5 SMAD3 NLN CADM2 DLX5 PAFAH1B2 BORA LRRC8A COL12A1 UBR1 VPS26A ZNF503 IGF2BP2 USF2 SPEF1 DGCR8 TRUB1 CUL5 TFAP2D PSMD2 RANBP9 SPOPL FOXD3 CREBL2 CAVIN1 SLK COLQ DACH2 KCNC1 UBP1 FOXA2 EFTUD2 KLHL32 KAT5 MTDH SNX17 ARHGAP15 MLEC TMEM145 PKDCC EVX2 CACNA1D BTBD3 ANKRD13B RALGPS2 PHF6 ERCC8 ARID4B EFR3B IGF2BP1 TAX1BP1 PARD3 JDP2 ZIC3 AMMECR1 FBXO38 PDE11A FOXI3 PDCD6IP TRIM3 FLNB GMFB RBFOX3 PLAGL2 MRTFA PROX1 PCSK5 UBR4 SCN2A GRB14 MED12 SIN3A LIAS ARNT CBFB DRGX MAP4K5 MEIS2 CSF1 ASTN2 KTN1 KHDRBS1 CPEB3 SNX27 RBMS3 METTL3 CEP76 POU4F3 MRRF RAB22A PHF20 ARIH2 TEK SORCS1 ATOSA MON1A E2F3 ZMAT2 DOCK5 ITK MYO9A SMAD7 MAP3K20 GLRB CPEB4 CDC50A MTX2 HOXA11 HOXC8 PIAS1 ZFHX4 CUX2 FLRT2 EML2 GOPC SOX2 RNF138 ARPP21 BMAL1 CASZ1 HTR7 RAB8A IBTK AMMECR1L PRKG2 GDPD5 SCAF4 NLGN2 SOX6 NDUFS1 STXBP5L RPRD1B ENAH YARS1 OAZ2 ENPP1 BRWD1 BRD8 TCF7L2 OPN1SW BCLAF1 ENTPD5 DOLPP1 CMTR1 DHX36 NUP153 DYRK4 ATXN2 SPTLC2 NCDN TTBK2 EIF1B MOSPD3 DUOX1 HUWE1 VPS50 ACTN1 FNBP1 CHRD BICD1 PEX12 SUGP2 MAP2K4 RET PLP1 ILDR2 PHF14 ZFYVE16 ARID5A ZDHHC9 SLC6A7 MYH3 INO80 BBS4 FAP SMC4 FBXL20 BRWD3 BTK DGKG SYTL4 MYH9 SPRED3 BRINP3 ARHGAP42 GCN1 NETO1 CRTAP ME2 ARHGAP6 ARFGEF2 CCSER2 PARP11 PSD FBXO28 NCOA1 BRPF3 LHX6 PANK4 RGS12 STK38 NPR3 PTPN4 METTL16 PRRC2A P4HA3 GALNT13 EYA1 FOXA3 EIF2AK3 PTPRZ1 PI4KB SPEN IPO13 ITPKB NKX2-2 TBC1D5 CDKN2AIP SCRIB EFNB2 ATP1B4 UBA1 WNT10B ENO2 UNC119 VPS45 CTTNBP2NL CRTC2 NDST1 VPS41 DOCK2 OMG ARHGAP31 DENND4C PRMT9 POLR1A POLDIP2 POU2F3 GNPAT PCDH10 DISP3 PTPN5 RAPH1 ANGPT1 USF3 NUF2 HMBOX1 DCLK2 MARK2 CARMIL3 ATPAF1 EPB41L2 DEF6 JAG1 PLEKHB1 PTPRE NUMB TAB3 OTP SPRYD3 STEAP4 ZDHHC2 KMT5B CNGA2 YME1L1 WAPL RBM26 USP49 SNTB2 HSPA4L UBTF SH3GL3 PIP4P2 PTCHD1 HIPK3 CAND1 EML4 PPP3CC EP300 HSF5 HDLBP ATL2 MMP20 PHIP CEP44 CLUH MYSM1 POLR3D HSPH1 ELAVL3 ANKHD1 BMP2 LRRTM1 ACIN1 MYH1 ITCH MBTPS1 RBBP6 ADAMTS6 OXR1 ERC1 PDE6D CSK CNOT6 RRAS CACNA2D1 NEDD4L PPP6R3 CMIP SLC5A11 IRAK1BP1 HNF1A SLTM C6orf62 FASTK RYR3 SMARCA1 GRIP1 HMCN1 AMPD3 HOXA1 FGF10 UBE2Q1 ZSWIM6 KLHL36 KCNH2 MED30 GDAP1L1 PODN OTUB2 PPFIA2 CHRNB1 SP1 SHPRH USP48 PPP2R2B ACE MICU3 MADD SNAPC4 ATG3 NEK9 TLX1 GPM6B INTS2 DCX ARFIP2 GTF2B DLG2 HPCA PLXNB1 WDR45 USP5 NAA30 BRINP1 LRRC1 FAM117A INTS13 CELSR2 ZC3H11D PIP4P1 RPS6KA3 CERT1 TXNDC11 TBX3 SCN8A ARHGEF6 ECPAS NAA25 XKR6 BMP4 CLGN SP2 NPAS4 EIF2S1 KDM3A SLC7A7 BCL9L PDCD4 POU2F2 ABCA4 TSHZ3 OLFM3 CELF4 PITX3 MTSS2 SEC14L3 RASGEF1B AGTPBP1 ANK3 WWP1 TRIOBP ABCB7 FBXO8 PRPF4 RGS7BP SNAP25 RPS6KB1 EIF4G2 RAP2C ADAM10 CCND1 LMBR1L PPP2R5B PWWP2A ZNF384 YTHDC1 PLCE1 MACROD1 LRP4 RC3H1 GALNT3 TRIB2 HOXA6 ALX4 ULK2 CHPT1 SEMA3F KCNN2 ACSL4 TLN1 DOT1L HBP1 CREB3L1 MITF TRPM3 PCGF1 BPTF ANKS1B TRPS1 TTC14 WTIP GOLGA4 ADGRG2 DHX15 FBXO32 GATAD2B ZFAND6 TMOD2 NTNG2 ZIC2 TMEM168 CADM1 WASHC5 YWHAQ BLTP2 NPAS2 BRD4 NDEL1 PLPPR4 HYCC2 ATOH8 SCN1A UHRF2 PLK4 RAP1A DSCAML1 PLXNA1 MASP2 ANKH RELCH CACNA1G RASGRP2 EXOC8 DLGAP3 SLC9A8 CPSF6 ENOX1 NFKBIA RRAS2 TBC1D10A BRPF1 LRRC28 RAB6B OSBPL10 EGR3 PHF19 EBF1 SLC38A2 TNRC6A CCNA2 KCTD15 SORBS3 EPB41L4B UVRAG ACVR2A DCAF11 IGFBP4 MGAT5B HERPUD2 IQSEC2 TRIM8 MORC4 IQCH MOSMO PKP4 TMEM170A BAZ2A CYBA MSH2 IFT56 MYL9 VAC14 CNOT7 LZTS2 SORBS1 CACNA1B IPO7 DYRK1B TEX10 SYTL5 CCAR1 KLHL24 SWAP70 SEPTIN3 ZC3H12B SLC60A1 POMGNT1 GTF3C3 ZNF644 TEAD4 ROCK1 MCCC1 AGBL5 VSX2 PPP2R5E ALDH6A1 POFUT4 PAQR9 PRKACB WDR44 LDB2 UGCG HELZ UBE2W OLFM1 DUS2 ADAMTSL1 RXRB NUP214 TAC1 HOXA13 LIX1 SLCO1C1 WBP2 CHKA FEZ2 ZBTB2 STX12 KIFBP VCPIP1 PDZRN3 PAIP1 ATP1B2 IPPK PHF13 GOLM2 ADORA1 LMNA FAM53C PSPC1 SPRY4 MEMO1 ETS1 SH3KBP1 SPAG4 SHOX2 PCDH17 ZIC4 CSMD2 TOMM70 CCNT1 KIF5B ZNF207 GRK6 HIVEP2 EPB41L3 MIEF1 TERF2 EPC1 DCAF10 ACVR1 XRN2 PER1 SHC4 STT3B CNOT3 B4GALT4 GBF1 EMC3 ZBTB18 SMAD4 FRMD3 PUM1 BAIAP2L2 KLHDC10 TLE4 NUAK1 CLPX TASOR PPP3CB KNTC1 RXFP1 SMG7 SETD5 UBE4B ATXN7 TAOK2 SAP30BP LZTS3 SIRT1 HIVEP3 SALL1 NRAS LTF MFN1 PPRC1 SLC35D1 TEAD3 MYH8 SATB1 TLK1 RIMS4 NELFE RTN4 PRR7 VKORC1L1 KCNA4 RBBP5 SPRED1 PDIA5 CLK2 PCF11 DDX46 RAB18 DIP2B PHOX2B MTCL3 DNM1L TENT2 RFC3 TTC17 KIDINS220 EBF3 REPS1 ZNF423 DAB1 ASIC4 SHISA2 ALK ARID2 GTF2A2 ABTB2 CHMP3 SCYL2 SKAP2 PGRMC2 KCND3 MDGA1 PLXND1 NSMF SYNJ2BP ATP11C UCHL5 SPIN4 AGO3 PRKAR2B CPSF7 JAK1 DAPK1 IFT57 ATF2 MEPCE PPP2R5A USP7 PAX9 TENM3 UBE2B PSMD11 TXNL4A DNAJC6 NR4A2 STRN4 ABCE1 MBD2 ZMYND11 UNC5A SLC35B3 GRIK3 USP46 SULF1 HECW1 PTBP3 MGAT5 IP6K1 LRRC73 VSTM2L EYA4 CLN6 LYST MPPED2 COPZ1 LHX2 SLC25A42 COPA SLC43A2 ANKRD44 ZCCHC14 KIF16B ADGRL2 UNC13B CCDC73 LRRC4C HOXC13 CYP26B1 SFRP1 TRAPPC13 ATP2C1 PBX4 FBXW11 ZNF217 ELFN2 ECE2 H2AX TNPO3 PRUNE2 RELL2 TSPAN5 CIC PRKD3 SMARCD3 PPARGC1A MDGA2 DNM2 HNRNPU ACTR1A MTMR14 ARK2N KAT6A PNKD EDRF1 YBX3 BACH1 SENP5 RIOK3 DPP10 APBB2 EPHA3 ZBTB34 KCNN3 TRHDE BRD2 INTS14 NUP93 LCORL GIGYF1 PRPF3 TMEM184B LRRTM3 DLG1 RBM41 PSMB2 RUNX1T1 PCK2 RICTOR CYRIB SPTBN2 SMC1B RIC8B TRPM7 MAFB TMEM209 MSX1 STXBP1 AMOT DOCK8 OSBPL6 C2orf68 RPRD2 LINGO1 HK3 RBM5 OSBPL7 CPEB2 NEK4 WNT9A SFSWAP TMEM135 CSNK2A1 SCNN1A FAM135A FAF2 DMXL1 TRPC7 ENOX2 ADAMTS10 NLGN3 PCBP3 INTS6 SOS2 TPP2 FOXB2 ERI3 PPFIA3 HIC1 RAPGEF4 PPP3CA ZMIZ1 BRIP1 CNTN4 RFX7 COLGALT2 AMBRA1 CARMIL2 TRMU ZBTB41 FZD4 GLCE KRT82 DUSP10 HSPA4 CNOT10 ITPRID2 RHBDF1 APTX MAP4 MMP17 PORCN PRKD1 MEX3B COL4A5 MYBL1 CACNA1F R3HDM1 CELF5 CDC14A SLC6A5 FRS2 ABI2 MBD5 TFCP2L1 EMX2 RSPO3 TAF5 PTGER4 LARP1 EYA3 RFX1 HACE1 HECTD2 PTEN TMEM39A PRMT8 RAI1 AMBN ZYG11B MYB CKAP5 ZNF316 GALNT16 PHKG2 TRAPPC11 DEDD FOXP4 ZC3H7B UBXN1 SETBP1 CTNND2 BTRC RORB ATXN7L1 CLK3 AP3M1 QKI CCNY LARP1B CEBPG EZH2 ASXL2 GHSR MIER1 GPR161 UBE2K ZNF800 PBX1 SLC25A13 RNF121 CDH7 FEZ1 FXR2 ABHD5 MYH7B CLIP1 ST7 BBS9 IPO5 AIFM1 AZIN1 AFF4 TRIM9 SNX2 KCNK10 GARRE1 TP63 UNK HIKESHI XRN1 ZNF189 SPTBN4 SEMA3D TRPC3 CSE1L ATP6V1D PDE6C WNT7B KLF7 SLC26A9 NUP58 MYO1B SPTAN1 INPPL1 ACTN4 ILKAP EDC4 PUF60 KHDC4 ARID5B CTDNEP1 AKIRIN2 DPAGT1 CYFIP2 SEMA6A XPR1 CLASP1 PNCK FOXP2 STAC3 NPR2 TSEN34 PRKAA2 WDR77 ANP32B GNB2 TOR3A INPP5F ETV4 DENND2D FUBP3 SUPT16H EED RASA1 CDH20 MOB3C AREL1 SNCB GRIA2 ATG5 TOMM40L CLOCK ANKIB1 PPP1R9A DICER1 TRIP4 DESI2 IKZF3 COPB1 SRF FAM120C EZR ZBTB49 RNF20 OARD1 RBM46 SLF2 RPS6KC1 JAKMIP2 ALX1 METAP1D SEMA6D ZNF385B MED13 DPP4 DENND1A HSPA12A ADGRB2 GRIPAP1 IREB2 HOXA9 DUSP7 NSD3 EIF1AX TEAD1 ARHGEF12 NSD1 PIM1 KDM5B KDM6A GOLGA7B PLEKHM2 MID1IP1 ZCCHC2 ITGB1BP2 LRRC59 ATXN2L MME TRIM2 INTS8 MEX3C ZCCHC8 LRRTM2 NPTN ALKBH5 FGF5 CNIH2 ARGLU1 FMR1 LAMP2 ZHX3 ADD1 EMSY SIX2 APLP1 IL1RAPL1 PLEKHA6 TBC1D13 FXR1 TPX2 TIAL1 SH3PXD2A CNBP YTHDF2 CDK16 NFATC2 DDX5 ESRRG SEMA5B CSGALNACT2 WDR48 CWC27 SPATA6 ZC3H6 RBFOX1 MAP7D1 PANK3 DES JUND NCK1 SCN5A PLA2G4A TBK1 HOXD10 ACTN2 MAP3K7 SNX24 TLCD5 ZMYM4 MYO1E FRA10AC1 RECK CRYAB MCTP1 USP1 TNIK R3HDM2 DGAT2 NFE2L1 CCDC61 EGLN3 VARS2 GAP43 ATG4C PITPNM1 RAB14 SYT7 KBTBD8 TEX30 ADPGK EFR3A KANK4 SCAI HMX3 RABGAP1 SOS1 SLC5A12 RAB11FIP4 OGN KIFAP3 CCT2 MRC2 MAST4 SLC35F5 MINDY3 ERGIC1 KCNQ3 SEC63 CHMP7 ZDHHC15 HP1BP3 SHMT2 CYGB NDST2 TNPO1 MAP2K1 SLC6A9 SAMD4A COL1A1 CDIN1 NR2F2 PXK GALNT9 SS18 DNAJC2 DCC FGF1 KITLG MAN1A2 GPR176 HNRNPH3 NCOA6 MAP4K4 AGFG1 CCM2 UBE4A MAPK8IP3 CNOT11 CDC73 DHX40 SKOR1 TRA2A MAFF POU2F1 GTPBP2 TXNL1 PRMT5 KCNF1 PBRM1 CCNT2 PTPRN LIN54 ELAVL4 COG3 CRY2 FAM219A YTHDF3 ATOSB RGMA TSLIG3A CHD5 DYNC1LI1 CELF2 MCMDC2 BCL6B GLS2 NR2F1 ONECUT2 PIP5K1B TPD52L1 DLX1 BLTP3A MSANTD2 FZD7 STRBP ZRANB1 KCTD16 ATRNL1 KBTBD2 SESTD1 MSL2 SEC24A ASAP1 ADGRL1 MARK4 USP16 SNRNP70 SATB2 CHMP2B SNX12 METAP2 SLITRK3 PHC2 PDE8A SRR ZC3H13 TFEC DAB2IP CDC27 BIRC6 MEGF10 RYR2 METTL14 TUT7 BMPR2 RABL3 USP15 C1QL3 PAX3 SMURF1 ZDHHC21 DOCK9 MARCHF4 CDK19 BSN DDHD2 CLVS2 ARF3 LRIG2 HAND2 HOXC11 LHX3 AFTPH FGD1 CRBN RNF114 ZNF367 PCM1 MMP16 AASDHPPT CLTA ZFHX3 PPWD1 NCKAP1L AFG2A FYB1 CCDC88A PAXBP1 DYRK1A SLC4A1AP SYN2 JADE1 CCDC120 GMCL1 STAM TENM1 NT5C1B HSF4 TNRC6B AP4E1 WSB1 SLC40A1 PNISR TJP1 PDCD2L PLXNC1 FAM13B VPS13A TNR STX6 DNAJC7 ZNF410 GABRA1 CYBB NOS3 SLC1A1 ZNF711 ARHGEF2 EPHB2 PLEKHF2 PAPPA DIAPH3 ASF1A ZSWIM5 XYLT2 PIK3R1 GDAP1 WDR4 WNT7A VEZF1 SENP6 NCLN PHC3 MCF2 RNF10 GABPA YEATS2 WNT11 USP34 FAXC GABRA3 MRPL3 DDX42 INSYN1 SF1 FOXP1 BICC1 TRMT1L NECAB3 HELLS USP8 INTS3 NOL10 PAPOLG MYOZ1 PHACTR2 AKAP10 RDX ADAMTSL3 ZSWIM8 PRKAA1 PCDH9 TMEM255A USP40 TBC1D1 TIAM1 UST PHTF2 PKD2 OCRL HM13 ABTB3 KCNK12 YLPM1 SLC2A1 DHCR24 ST8SIA2 HMGXB3 NDUFS4 TPH1 ANGEL2 INPP5D THRA SP7 PHTF1 RNF24 FLRT3 INA CHM SMPD1 PIK3R3 KIN PPP4R2 CGRRF1 RALGAPB MAPK8IP1 GTF2E1 MTMR3 TMEM39B RRAGC DLG4 SYT11 ARFGEF1 ST8SIA3 SENP3 PRKG1 SMC2 TUFT1 STX5 DLX6 AJUBA LNPK PPP5C MIF4GD INO80D MTF1 FNBP4 C3orf70 DDHD1 HAPLN2 RIMS2 RARA CXXC1 NAGS HOXB6 HOXC4 KCNT2 TNPO2 AP3B1 PFN2 IRX5 MED1 SMG8 MMD WNT5A OPA1 DCAF17 NFIX TENT5A GBX2 IGDCC3 ATAD2 CACNG2 SAP30L MSL1 MYO5C MTA3 RALA GRIK4 MAPK10 SHTN1 RAP2A ABI3BP BEND5 MAGED1 PDS5B SMARCA2 CDH22 MBNL1 STXBP5 PHF12 EPS15L1 BLM IGFBP7 PTCH1 DYNC1I1 LUC7L3 NEK1 ZDHHC5 ARIH1 NEK7 SLC30A7 GNAI2 IFIH1 HCRT CHUK ITGA6 RANBP10 LRRFIP2 SLC12A2 ARID4A PDE7A TPST1 GSE1 KLC1 POLR2B NF1 HOXD4 EHD4 TGFB2 PCED1A AFF2 ADNP KDM1A SP4 DLGAP4 KCNG3 NCOA5 SMG1 RAB3GAP1 HHEX PPP2R3C ZNF318 PANK1 EDEM1 DZIP3 DNAJB14 CACNA1A CASK SEC24B NFATC3 IKZF5 SAMD8 NEFM EPB41 OTUD5 SEMA4F CACHD1 WDR11 NRXN2 HAT1 ALPK3 CASKIN2 EVX1 ZMYM3 EIF2B4 PPIP5K2 PCMTD1 USP47 CTTNBP2 OPRD1 MGA ZNF652 UBE3A FOXE1 SYK ARF5 CLK1 SON MINDY2 ZEB1 SSH2 VCL C2CD2L UBE2E3 SLC6A6 RING1 RUNX2 TRAPPC12 XPO4 WDFY3 RBM10 STK35 ITGAV ARAP3 DORIP1 BICRAL ARHGAP39 PPP1R12A NSD2 TOX CXXC4 PPIP5K1 LRRC4B CHPF2 SLC16A2 FGFR1OP2 NR4A3 ZNF827 NFYA BCL9 CALD1 ADAMTS16 BRSK2 DPM1 TTC39A IDE NAA15 BAZ2B HAPSTR1 NFAT5 ETFA NFIA LRFN3 CAMKV RB1CC1 FN1 PTPRA NEB MAPRE3 ATP2B1 CARNMT1 ERF KCNK3 ZNF346 TMEM263 PHKA2 GGCX CEMIP2 PATL1 MED12L ARMH3 ASCC3 STIM1 SIX3 CFL2 ARB2A SPRED2 RASAL2 RFTN2 LATS1 MYH2 CHD4 NTRK2 MTREX CAD SUFU CDK17 PFKFB3 ABRAXAS2 TANC2 IRAG1 FCHSD2 NAB2 FOXA1 ZNF609 ABCC5 EIF3D YES1 ZNF513 PLEKHO1 CASC3 RAPGEF1 DGKI ZBTB33 FER KIF1B MAP2 EXD2 SMARCB1 CHRNA2 DUSP6 NEO1 NCBP1 ZFR SMOC1 GNPDA2 CDC7 L3MBTL2 JAKMIP1 VAMP1 ZZEF1 MSTN ACVR2B QRICH1 DMC1 RIF1 UBN1 DDR1 GSK3B FAM76B SMARCC2 CASKIN1 PDS5A SKIC2 SGIP1 SCHIP1 KRIT1 HNRNPUL1 CPNE1 DDN G2E3 GRIK5 DENND2B P2RX2 UBE2O GTSF1 CACNA1H YPEL3 FOSB DRD2 ANO4 CCP110 PELI1 PITHD1 TTC7B PRKAG2 GABRA4 ABCA1 FBXL19 ABHD17B KIAA0232 PRPH USP54 PAPOLA DHX9 PPIB SSTR1 CACUL1 CEPT1 TRIM33 NPSR1 PHLDB1 EXOC5 LACTB SLC9A7 RFX5 PAX8 CLCN6 EDA YBX2 RABEP1 DAZAP1 ZNF710 PURG PITX1 DAB2 ZNF638 CELF1 HNRNPH2 CCNC SLC44A1 VEGFC GLYR1 AHCYL1 DLG3 USP33 PIAS2 TRERF1 TRAF3 RNF38 KDM2A UNC5C AP1G1 BHLHE40 PLD3 CREB1 VPS13B MBD3 ZFHX2 SLC4A10 LHFPL4 PAF1 BZW2 KIF13B FMNL3 AQR SBNO1 SF3B1 TMEM74B PLPP4 PALM2AKAP2 MAST2 SNX13 HIF1AN ZC3H7A PRDM4 HOXC6 PANX2 RND2 LAMP5 POU4F1 KCNG1 CDH6 RASA2 CACNG7 PSMB7 FLOT2 DNM1 MYCBP2 JAK2 VASP GIGYF2 ATG9A FHOD3 RAB11FIP2 SP9 TNKS2 IVNS1ABP STOX2 BEST3 MTFR1L TNKS HES7 CAMTA2 LIMD2 FOXO4 WDFY2 LUC7L MYF6 FEM1C KCNAB3 PTPN3 GAPVD1 NFATC4 HIF1A UGGT1 PABIR1 GLS ZNF536 NFIC VCPKMT BACH2 SOSTDC1 GMNC RMND5A TLK2 UBR5 SFN LMO1 MEGF9 SEL1L3 SMPD3 FOXN1 RAP1GDS1 DUSP4 SUCO SRSF5 MBNL2 TSSK3 PPP4R3A DPYSL2 USP38 PKP2 EPHB1 MBD1 KLK13 KANSL1 TNFAIP1 MAT2A ZNF276 CXCL14 SIX1 TAOK3 POU4F2 LUC7L2 OGA VLDLR SEL1L2 PANK2 MAP3K12 HNRNPUL2 GNA11 ZBTB26 FAR1 DSCAM PKNOX2 RETREG2 BBX BAHD1 TRIM66 FRMD7 SANBR APC OTX2 HOXA7 SLITRK5 DPH5 SLIT1 ACTR3 ASCL1 CREBZF PPP6C ARHGAP26 RNF220 PRDM6 PUM2 SRPK2 SLC30A1 PTPRG RBM6 PRMT7 PSMA5 HERC3 FGD4 FGFR1 PKN2 PDK2 PIGA RSBN1L KY C1QL1 HOXB9 MAP2K5 ZNF687 CPS1 RXFP2 IFT20 XPO6 FBXO3 PAK1 CFAP36 NEURL1 OVOL1 LRPPRC GAL3ST3 URI1 CSNK2A2 PLD2 ANK2 MECOM NRAP CDKN2C B3GALT2 TRPC4AP JPH3 CA11 MECR SLC20A1 MYT1 SUPT6H CIT STX16 NUMBL COL13A1 WNK4 RAB4A DIAPH1 SAMD4B CACNG3 WNT1 BTAF1 CCDC102A AGAP2 TASP1 CAMKMT POLR1F FGF16 CDK15 CBL ABLIM3 HAO1 NAA60 LMAN2L HMX1 DTNB ZFC3H1 HERC4 EDEM3 KPNA3 RUNX1 TMEM178A EXT1 SLC12A5 RBM18 NKX2-5 RSBN1 ZDHHC17 CUL4B UBN2 NAV3 ANKFN1 USP45 PCDH1 KDM4C CHD1 DYNLRB1 SUPT4H1 ASXL1 FGF8 TAOK1 RAB28 PTPRD PAK3 TOPORS USP37 IQGAP1 CYP2R1 RPGRIP1L PPFIA4 SPARC MARK3 SMAD5 SCUBE1 TMEM138 PPARG POLA1 DOC2A HIPK1 CLPB GLI3 STRADB SRSF11 MAPKAP1 ACSS2 KMT2A CHD8 CNOT1 HACD2 HDAC9 DOCK3 SREK1 ZEB2 SLC13A1 SYNE1 FBXO33 ZBTB20 CUL2 SCAMP5 PLAA MAPKAPK5 CACNA1C SYCP1 ODF2 RAB3C PSME4 ZFP64 NSRP1 FYN TLNRD1 MAPK14 SFMBT1 POLG CAMK2A DMRTA1 NEUROD6 ARHGEF9 AGO1 WWP2 JPH1 ZDHHC8 SMAD6 VEGFA CLK4 CHD3 EPHA4 CREM MED13L CDKL5 TMC1 ROR1 BRIX1 VPS35 MID2 RUNDC3B NASP SCAPER GIT2 FRMPD3 E2F1 RFTN1 ZNF282 TRHR NDST4 GABRR2 ETV6 PHF3 PRKCB UBQLN4 TRMT6 ATP2B2 WDR81 TM9SF1 POGZ RAB11FIP1 GRIK2 CACNB4 USP2 STK39 MIB1 ACTL6B PACRG KCNA1 RALGAPA1 MED6 TMEM115 ATG13 LRRC49 MAP3K15 PHF10 REPS2 NIPBL DDB1 UBE2Z SCUBE3 KCNV1 TBC1D19 DAGLA WDR36 HERC1 RBM4 DLX3 CNOT2 CUL3 IFT52 ZNF664 PCGF5 CACNA1E FLNA BAZ1A WNT2B UGP2 TAB2 TERF1 CSNK1G1 SZRD1 ZDHHC20 RFX4 LRFN5 MED23 GID4 KIF5A TTC21B CBS OTUD3 STC1 VRK1 DDX3X DHX57 CDH10 SMC1A DR1 ADCY8 UNC5D EFNA5 N4BP1 FREM1 UEVLD MSRA FBLN1 C2orf69 MAPT NOS2 MXI1 KLHL15 OR51E1 CLTC CSTF3 KCNJ14 PHF21A TMUB1 KLHL5 VIRMA SYTL2 ESCO1 CELF3 ABL2 TEX2 SMAD9 GRAMD1B GALR1 MCTP2 ARID1A NECTIN4 NRDC WDR26 TRIM41 CWF19L1 DERA CTXN1 LHX9 CCNL1 SLIT2 SH2D3C PLCG1 EPHX4 PHF1 DDX50 LHX4 NPL RBFOX2 VAT1L SFRP2 WDR59 FAM184A TTLL4 ST3GAL3 CNOT6L PPIL4 SIAH2 MTOR LTBP1 SMARCD1 SELENOI NAE1 IRX6 LRRTM4 ABHD3 RNF111 RAB30 RAB8B HOXD9 GALNT1 UBASH3B TRPC1 CDK14 WASL HEXIM1 TRIM23 RGS6 TMEM63B RBM4B CNOT4 PSEN1 LRP6 TRIM27 ILK CNOT9 TFAP2A GMPS PPP1R3F BARHL1 PAN3 FBXW2 DLGAP1 FGL1 KMT2E DDX39B PPP2R5C RPRD1A ADAMTS19 PHYHIP APBB1 MCAM PLAG1 VAPA CSDE1 KCTD18 SLC35A2 STAM2 CREBRF ASCL2 ALS2 ERLEC1 SMC5 ZNF521 BCL11B CD2AP GDI2 KCMF1 CTNNB1 PRKRA GRIN3A RNF217 THOC2 MORC3 TRIP12 E4F1 KLHL10 INO80E CDK6 FOXL2 ALCAM UBAP2L SRGAP3 IGSF9 ARAP2 SRCAP FBXL16 SESN3 ZNF148 LONRF3 SNAI1 HCK TOX3 ESRRA TM9SF4 STRN3 SYN1 CTCF DENND4A WHRN MACROH2A1 PBX3 PRRX1 DMRT3 NUDT12 HCFC2 ANKS6 ZMYND8 TMEM91 RBM27 LPCAT2 NFYC SP6 WDR82 DCP2 RRAGB GABRA2 FAM13A CNKSR2 SMC3 SYNCRIP SMAD2 HOXA2 IQCB1 USP3 GNAQ KCNB1 ATN1 MARCHF7 GDF11 CBX5 ATP13A3 HSPA9 MED14 CSNK1D
Column: supp_dsr010_dsr010supp_table2.xls-Sheet1-Ensembl_gene_ID
Caption: Supplementary Data

Genes (2241): INTS3 ADAMTSL1 FBXO32 FGF10 EED MEX3B PCK2 FYB1 LRRTM3 ATP9B HIF1AN KCNN3 LDB2 RPL36A CNIH2 CLASP1 ARFGEF1 MBD3 HIC1 PLXNA1 CHUK BRD4 MAGED1 GNAQ SMPD1 TERF2 NUP58 NAE1 CGRRF1 ARFIP2 HSPA4L ACTR3 FRMD7 USF3 TNIK SEMA6A GOLM2 HOXA7 CDKN2C FLRT3 INPP5F GTSF1 COG3 GAL3ST3 RPS6KA3 KDM3A LCORL BCL9 UBE2W POLA1 NEUROD6 ABTB2 ZNF346 SAP30BP PHKG2 BRIP1 SMG8 PDE7A PPP4R3A PSMA5 EMC3 DLG3 EZH2 EPB41L4B SPRYD3 HM13 PPP5C SCN2A FOXI3 ACTR1A PNCK OARD1 SLC1A1 ATN1 SANBR CIT PANK2 SCN1A TM9SF1 INSYN1 IRAK1BP1 APLP1 SCAI PRPF4 MSRA NSMF ZDHHC5 PRUNE2 NUMB MCTP1 VAPA CCDC61 SLTM PRDM4 SRCAP MTFR1L USP3 HSF4 ATXN2L IRX6 SCAPER IGFBP7 CTTNBP2 SLC60A1 MYO1E SLC35D1 NIPBL E4F1 USP8 EIF4G2 JUND CPS1 EFNA5 ELAVL4 ERCC8 TRPC4AP TRIM66 ZSWIM5 YEATS2 DOCK2 RPRD1B MYT1 MYH8 UBE4A SLC6A7 PARD3 ASF1A TOMM40L SCHIP1 SMARCC2 ST7 RUNX2 CACNB4 SYN2 NTRK2 ZNF385B WNT2B TFAP2A EFR3A WNT1 EVX2 TXNL1 GNAI2 PPP1R3F POLR2B TRPC7 DUSP10 ZNF664 RORB MCCC1 RABGAP1 PWWP2A EVX1 ATXN2 RSBN1 TLK1 ALCAM ATP2B2 SAP30L EMSY PLA2G4A FOXE1 SUGP2 CUL5 DORIP1 FXR1 FMR1 POU2F3 SLITRK3 MYH7B PRR7 ASCC3 TRUB1 SLCO1C1 TEX2 PSMD2 EMX2 RBM18 RAB4A TOPORS SMPD3 FNBP4 TSSK3 SLC35A2 SPRED1 PDZRN3 SFMBT1 TOR3A HAND2 UBP1 ANKS6 CDH20 IRAG1 ALK ITGAV CFAP36 SEMA6D HDLBP BAZ2B FAF2 CLIP1 GATAD2B PNISR UBE3A MYCBP2 DYNLRB1 N4BP1 ANO4 TRMT1L SIAH2 USP2 ARF5 HNRNPU TNR FGD4 IQSEC2 RIMS2 TRPC3 KCNT2 GNPDA2 KCNA1 TLE4 TRERF1 RPGRIP1L WDR44 ILKAP PCBP3 PPP2R5C FHOD3 HCFC2 KRT82 HUWE1 DICER1 AASDHPPT CAMTA2 DSCAML1 ABRAXAS2 RRAS AMOT PPP6C ADORA1 CASK RALGAPA1 NCOA6 GALNT1 AP1G2 ANGPT1 ZC3H13 BSN STXBP5 TRPM3 EXOC8 GPR161 SOS2 KANSL1 WNT7A WTIP TAOK2 BAZ1A ENTPD5 PDCD6IP AMBN FGF1 CHRNA2 DAB1 CDKL5 SLC30A7 BHLHE40 CEPT1 METTL14 GCN1 CHD1 TMC1 ATP11C SRGAP3 DGKI RBBP5 USP46 AHCYL1 MOSPD3 PSPC1 CSF1 RYR2 SKIC2 NEFM MCF2 PRPH LHX4 CHKA FBXL19 MID2 ESRRG ZRANB1 DAZAP1 ANKRD13B HOXD10 EGLN2 NR2F2 NSRP1 RSBN1L CELF3 R3HDM2 CRY2 COLQ RDX NEK9 LRRFIP2 MAP2K4 MYSM1 IPPK APBB1 HIF1A SLC7A7 CTNND2 TTLL4 UNC13B PALM2AKAP2 SPOPL SMC2 MBNL2 L3MBTL2 ITK DNAJC7 WWP2 TRIB2 EIF2B4 ZBTB26 PNKD OTUB2 DGCR8 TRIP4 CDK15 RMND5A STRADB DLGAP4 ILDR2 WDR26 FBXO38 MINDY3 ANKH FMNL3 R3HDM1 MARK2 SNCB CCNY DHX15 NUP153 ZCCHC14 AFF2 GALNT16 ZBTB2 ABHD17B STAM2 USP34 FAM135A WDR4 STRBP LRRTM2 SH3GL3 XRN1 SNX27 HSPA12A RRAGB DUSP7 HES7 SLC26A9 KCTD18 PCMTD1 ESRRA FGFR1OP2 EPB41L3 SLC12A2 ASAP1 SFSWAP TFEC RBM27 MYO9A BICRAL ZFHX3 PAIP1 SCN5A YPEL3 DCAF10 UBN2 CSMD2 MYF6 DMXL1 DMRTA1 CREBZF ADPGK WSB1 PRDM6 GNA11 SEPTIN3 UCHL5 LARP1B MAP7D1 SMG1 HMX1 KMT5B DLG2 VSX2 SP6 ZBTB34 TTC14 SRSF11 SYNE1 PCSK5 ITPKB TRAF3 STEAP4 TPP2 SNX12 ARAP2 PURG GRIK4 MTMR3 KIFBP NEK4 POFUT4 AJUBA ARAP3 DENND1A PABIR1 RXRB KIF5A SNAI1 MECOM CACNG3 PLAA CDH6 MACROH2A1 IVNS1ABP EPC1 C1QL1 IREB2 ACVR1 ATG4C PHC2 ZCCHC8 PLAGL2 POLR1F PPARG COPB1 CCNL1 ZMIZ1 ROR1 JAKMIP2 MYL9 SEC24A TRPC1 APBB2 ZBTB33 ERF EPHA4 TCF7L2 TMEM263 PPRC1 OLFM3 DGAT2 CDK6 BACH1 HERPUD2 PLEKHB1 LMO1 MAP2K1 DNM2 THOC2 NDEL1 KCNQ3 TRPM7 ARHGAP15 ELAVL3 YLPM1 ZC3H6 DEDD MTREX HPCA OLFM1 SHOX2 CPSF6 SEMA4F DUSP6 WNK4 CTDNEP1 NSD2 HOXB7 KHDRBS1 ATF2 ABHD5 RETREG2 UBR5 ACVR2B CSNK1G1 POLR1A DIP2B PTPRE P4HA3 OSBPL10 RGS12 PPIP5K1 PLPP4 DNM1L AP3M1 PDE6D EDEM1 NPL DAB2IP PPFIA4 SLC43A2 NAGS DRGX ZNF644 DPP4 RFX5 CDC73 SS18 VEGFC NUP214 TOMM70 HOXA9 RHBDF1 LRRC4B IQGAP1 KLHL36 ENOX1 CNOT3 SLC38A2 TBC1D13 ZNF316 RYR3 CACNG2 FAM53C VPS26A SLC30A1 ODF2 SCAF4 GTF2E1 RND2 GAP43 MICU3 DERA ZNF207 BARHL1 CELF4 ARHGEF12 AP4E1 LRRC73 NRXN2 FLNB ADAMTS16 SMARCB1 OGN RET OTUD3 PHKA2 NPR3 EBF1 JAKMIP1 PRKD3 WWP1 OAZ2 VPS13A POU4F1 NEDD4L ADAMTS10 PAQR9 SYTL2 AKIRIN2 ABCB7 COL1A1 PIP4P2 KCTD15 ENPP1 PHACTR2 DACH2 FAM184A TFAP2D KDM6A PTPRG PIP5K1B MIB1 CDK14 SH2D3C CCNC RASA2 FBXO3 PRMT8 LRRC59 EDEM3 PHIP OSBPL7 ZFR PITHD1 STIM1 NPTN PAF1 KNTC1 MASP2 GRAMD1B CDK16 PTCHD1 COL4A5 OTUD5 OXR1 ZMYM3 RAB22A CXCL14 AMMECR1L BRSK2 ACTN3 DHX57 CACNA2D1 ATXN7 KTN1 ABHD3 EPHA3 RABEP1 NEK1 ARHGEF9 VAMP1 RNF220 INTS8 G2E3 TOX FCHSD2 EIF1B ALPK3 H2AX HBP1 PTPRD PHF12 CHRD KLHL15 MYOZ1 CEBPG GBF1 SFRP2 TIAM1 LTF ZSWIM6 BPTF OMG LYST ADGRL2 AGAP2 LRRC1 RAP2C PRKAG2 LIN54 PAXBP1 NAB2 PRKG2 FOXD3 OTX2 CPEB3 USP7 TPH1 BRWD3 HMBOX1 ASXL2 DTNB PLEKHM2 TM9SF4 PTBP3 DYNC1LI1 FBLN1 PCDH1 RASA1 XKR7 MAP4 DCC SENP5 PPFIA2 PPARGC1A DYRK1A DOC2A TRIM3 PHF14 ATP13A3 SATB2 USP47 UNC5C GABRA1 ZC3H11D MARCHF4 PHOX2B SCUBE1 CPEB2 MARCHF7 POLDIP2 BBS9 WDR59 BCL9L PDE6C RELL2 TAOK1 MYH4 AGTPBP1 FYN RBM6 ZFHX2 PCED1A FAM13A RBMS3 YTHDF3 PROX1 ADGRL1 FAR1 CLN6 HOXC11 MAFF ACTN4 LRRTM1 MYBL1 PHLDB1 FEZ2 CNKSR2 ZIC3 SMAD7 BMP4 E2F1 SP2 SSTR1 DCAF11 TMEM138 FOXA1 KDM4C UGP2 GAPVD1 BMP2 DOCK5 MYO5C LIMD2 GNPAT PODN SGIP1 GTF3C3 ROCK1 CNOT4 NSD3 EDA ARK2N REPS2 SAMD4B SYTL5 SLC6A5 MYO1B TRIOBP FAM120C ZCCHC2 SHPRH SYCP1 MLLT6 CACNA1E CARMIL3 POU4F3 RAP1A FOXN1 VAC14 ADAMTS19 CACNA1H SLC35B3 SLC5A11 TBC1D19 SP4 APC MAP3K7 PI4KB ZNF318 AGBL5 LAMP5 VEZF1 MIF4GD TRIM2 DDX46 WNT10B CCNA2 VCL HK3 KCNAB3 TXNL4A CYFIP2 HOXA11 ARID4A NPSR1 GMFB SPARC SIN3A PAPOLA ANGEL2 MBNL1 KIAA0232 TENT2 GBA3 LRFN5 IP6K1 MBD5 PRRX1 RBM41 ASCL1 ANKRD44 PKNOX2 PLP1 GARRE1 DNAJC2 GDI2 CCDC73 MDGA1 USP37 ABCA4 RAPH1 IPO5 AQR RAB14 GRIK5 HMCN1 CHRNB1 MCAM KCND3 EPB41L2 GGNBP2 CELF5 IGSF9 ZFYVE16 FOXL2 MBTPS1 PLK4 GOPC PHF6 LRRC4C DES RAB11FIP2 VPS35 GALNT13 NR2F1 ETV6 ACTL6B ZBTB18 PUM2 CNOT2 ADAMTSL3 RPRD2 CXXC1 YARS1 YBX2 PRRC2A HELZ FAM219A WNT11 ATP6V1D SKOR1 MOB3C PRKD1 POGZ PUF60 MEPCE DNM1 TMEM63B CUL4B PARP11 ELFN2 TMEM145 TSLIG3A SRR CUL3 NUF2 KLHL41 MSL1 PAPPA AFF4 DYRK1B CTXN1 XYLT2 CNOT6L CACHD1 TANC2 LTBP1 RNF10 MXI1 PLEKHF2 UGGT1 NCKAP1L CREM PPP3CA SMAD5 NLN BACH2 ECPAS TMEM170A ZNF503 GMPS ACVR2A EML2 FRMPD3 GIGYF1 MEGF10 GDF11 ALX1 TNPO1 GABRA4 PTPRA NFIX ADAM10 CRTAP CWC27 PLXND1 UBAP2L AKAP10 TLCD5 COPZ1 FLNA CEP76 UBTF TMEM178A SNAPC4 FAM117A DDX5 EPHB2 NFAT5 TOX3 CA11 FUBP3 OCRL SON ZNF710 PDS5A RUNX1 ADGRB2 PTPRZ1 SALL3 CHMP7 KLF7 PRPF3 PRKAA1 NECTIN4 LHX9 PHC3 USP54 ANKFN1 PAK1 INTS2 RALGAPB HNRNPUL2 ZEB1 EDC4 KCTD1 PITX3 RBM26 CYFIP1 KBTBD2 FOXA3 SLITRK5 DCP1A TNRC6B BZW2 YY1 JAG1 ATP1B4 HACD2 BRD2 KIN ZDHHC20 PPWD1 PBX3 RAB3C ARPP21 YWHAQ IGDCC3 DLGAP1 SETD5 ABLIM3 HSPA4 KLC1 CPEB4 PSD AMPD3 REPS1 CACNG7 SYNRG BBX SMURF1 SPTLC2 PFN2 HNF1A PSME4 UBE2Z DOCK8 EZR ZNF521 VEGFA KDM1A PAX8 EIF2AK3 DAB2 UBE4B RAPGEF1 CELSR2 SOS1 PATL1 BIRC6 WDR81 GRB14 PUM1 PKP2 MARK4 EDRF1 ARIH2 GBX2 MECR C2CD2L POU2F2 NEK7 ANKS1B DACH1 KIF1B UEVLD AMBRA1 ARID1A ASTN2 IFT52 KCNA4 IGF2BP1 VKORC1L1 ZNF276 FBXO8 GSE1 E2F3 ZNF652 OR51E1 INPP5D TRMT6 FOXO4 RC3H1 URI1 CELF1 DOCK9 SLC25A42 KLHL5 KCNJ14 LRIG2 MGAT5 ZFC3H1 DYRK4 VCPKMT HERC3 PLAG1 PTPN4 EP300 TEAD1 SMC3 ZZEF1 LMBR1L NPR2 MYH9 NFATC3 WNT7B HAPSTR1 MTMR14 AREL1 HAPLN2 RGS6 UBE2E3 NFYA COL13A1 SNX13 RGS7BP RIOK3 EGLN3 C1QL3 NFIA ZNF638 RNF217 BAIAP2L2 FBXO28 AFG2A NEURL1 MSL2 USP38 PBX1 SNX2 KHDC4 RANBP9 TMEM74B MARK3 RRAGC ADAMTS6 SEL1L2 CHD5 JAK2 APTX SCYL2 STXBP5L RARA DHCR24 MAP4K5 SOX6 WDR48 ZFAND6 BTAF1 STAM SMC1A RASGEF1B MBD2 ZMAT2 SMAD4 CADM2 MON1A DLG4 VIRMA METAP2 AGO1 TSPAN5 USP40 VRK1 NDST4 CACNA1B PIK3R1 STK38 PDE11A ARHGAP6 EIF1AX DHX40 LRRC28 ZC3H7A TRIM41 UBASH3B DMRT3 MED12L SLC20A1 PCDH9 IQCB1 TRIM27 NPAS4 TRAPPC13 SPEN HOXC4 SIX3 SEMA3F FAM76B RNF121 IFIH1 GRIP1 PXK AZIN1 USP48 MRTFA BAHD1 MORC4 COPA SLC13A1 HEXIM1 CDC50A CTTNBP2NL CADM1 SUFU LRP4 TMOD2 WBP2 JPH3 SHISA2 RBM4 DAPK1 XPO6 CACNA1F RPS6KC1 MLEC ARIH1 SREK1 SYS1 ASCL2 CSDE1 HIVEP3 RAB3GAP1 VPS45 POU2F1 HACE1 LAMP2 FGF8 CHM SH3PXD2A SKAP2 PBX4 RNF114 MPPED2 ALX4 FRS2 HCRT ZBTB20 NUP93 GIT2 UBR1 SLC5A12 PTPN3 BLTP2 NASP MAST4 CAD RBM4B RXFP1 RRAS2 PCGF1 GRIA2 CPNE1 RAB11FIP1 ATP2B1 PAFAH1B2 CYGB TEK DDX50 CREB3L1 BRPF1 FOXP4 SPTAN1 SBNO1 BRD8 USP5 PPP3CB OVOL1 CCT2 DNAJC6 SMAD3 SATB1 CD2AP PKDCC PANK3 UVRAG BCLAF1 LATS1 NELFE POU4F2 ZIC4 CNOT1 EFR3B CELF2 RUNDC3B WASHC5 PLCG1 ZNF536 SHTN1 PDCD2L PPP6R3 HNRNPH3 TUT7 ALS2 USP33 DUOX1 USP15 ATG13 HYCC2 DCX STRN4 RNF20 EFTUD2 TAC1 ZNF410 DENND2D POMGNT1 SALL1 MRPL3 YES1 HMX3 GLS2 GLI3 MSTN UBE2O JAK1 CEP44 RPRD1A EXOC5 CDC14A KIDINS220 ITCH CALD1 SOSTDC1 PPP2R3C NR4A3 GLRB UNK DMC1 C2orf68 CNOT11 DYNC1I1 OTP FBXW11 RAB8B SLC12A5 ITGB1BP2 TEAD3 LMNA SMOC1 STX5 PDCD4 ZDHHC21 KCNG1 NKX2-2 NTNG2 LPCAT2 PPP3CC MED6 ARF3 GLS PRKCB VSTM2L ENAH THRA SMG7 PER1 ACIN1 WDFY2 CRTC2 KLK13 RFX1 NFYC ARFGEF2 VARS2 FOXP1 CHPT1 KPNA3 EHD4 SYK ZNF282 NAA30 CDC7 ATOSB HBS1L PTCH1 HDAC9 RAB30 TTBK2 GNB2 LARP1 NETO1 HAO1 HNRNPUL1 PCF11 SYNJ2BP SENP3 CCNT1 STRN3 RBM5 ATL2 YME1L1 FEM1C DPAGT1 SORBS1 KCTD16 FGL1 XRN2 WAPL RBM46 FZD4 DGKG NCOA5 CASC3 MAN1A2 SESN3 FOSB DIAPH1 MITF GRIK3 NOS3 TFCP2L1 SYTL4 LNPK KIF16B UHRF2 DOCK3 ESCO1 BRWD1 CLK1 KANK4 CMTR1 TTC39A FOXB2 GABRA2 ZNF711 UBR4 TRIM9 PRKG1 INO80 CBL IKZF3 SZRD1 ZDHHC15 CDH7 SEMA3D RIMS4 EPHB1 COLGALT2 PCDH10 MED1 UBXN1 SCRIB MIEF1 SPTBN4 PPIB TNRC6A HHEX SMARCA1 JPH1 SENP6 SMC5 USF2 NCK1 PAPOLG BAZ2A ZNF217 BTRC ANKIB1 CCSER2 LONRF3 ETFA CCDC102A TRAPPC12 CDH22 NUAK1 HTR7 KCNG3 CNOT9 TEX30 CAMK2A ASIC4 PLD3 GPR176 PLD2 TMEM135 FAXC SORCS1 ABL2 FBXO33 CAMKV CNGA2 CWF19L1 HECW1 MADD SPRED2 MED13L TMUB1 PELI1 OPRD1 INTS6 ZNF423 PPP4R3B STK39 PPP2R5A UNC5A HOXA6 XPO4 UNC5D SMAD2 GPM6B USP1 AFTPH TAB3 SETBP1 CKAP5 SLC9A8 EIF2S1 ARID4B SYT11 TGFB2 HERC4 ATG5 PPP1R12A MEGF9 PPIL4 INO80E XKR6 ARID5B ATXN7L1 KCNH2 BICD1 SSH2 EPS15L1 CBX5 KCNK3 AP3B1 MFN1 CASZ1 GABRR2 TLK2 TLN1 DPYSL2 IGFBP4 MAP2 TSEN34 BLM RBFOX2 FRA10AC1 DDX42 PSMB2 MTA3 CNBP WDR45 PIK3R3 CLK4 DDB1 UBE2Q1 WDR11 HOXC13 EXD2 BLTP3A MAPT ANKHD1 MAPK8IP3 GABRA3 MYH2 FOXA2 SMARCD3 PRKACB IBTK ST3GAL3 MED23 RAB28 CSGALNACT2 CLPB FNBP1 PTGER4 MAPK8IP1 SLF2 RASL10B PPP1R9A MINDY2 RDH14 DIAPH3 PHF13 CLTA METTL3 ZNF827 MMP16 PDE8A CLK2 ACACA RGL2 RAB6B GIGYF2 SLK PORCN RAPGEF4 CREBRF CARNMT1 TXNDC11 ME2 CERT1 HOXD4 DDN CAND1 RFX7 ZFHX4 PLEKHA6 ATOH8 UBN1 KIF5B DHX9 MAP2K5 UBQLN4 CLPX ALKBH5 PSMD11 HMGXB3 LZTS2 TAB2 FREM1 VAT1L TUFT1 ABI2 JADE1 HP1BP3 ZBTB41 COL12A1 USP45 RAP2A HIPK1 ABI3BP TMEM255A ITPRID2 CXXC4 MID1IP1 ADNP BRINP3 IRX5 USP16 PTPN5 DHX36 PITX1 GDAP1 SYNCRIP KITLG CACNA1A DLX1 CNOT6 SMC4 CNOT10 SLC9A7 ERCC6 MTDH SPEF1 IFT57 ADCY8 MRRF RFTN1 ZIC2 STC1 NPAS2 CBS MAT2A UBE2K ZHX3 GOLGA7B GALNT9 LRRTM4 SESTD1 ATG3 DDHD2 ZMYND11 HSPA9 DPM1 ARID2 DISP3 NEFL TMEM39A TASP1 PANK4 LIX1 LRP6 GALNT3 ERGIC1 RTN4 OPN1SW CSK GRIN2B GABPA EGR3 KCNC1 ZMYM4 EYA3 SP7 CHMP2B RFX4 NAA25 LHFPL4 PACRG DLX6 MACROD1 C2orf69 ZDHHC2 IFT20 CIC FLRT2 SLC2A1 LHX3 SOX2 SLC16A2 FRMD3 DDR1 RABL3 VPS41 NCDN TNKS MBD1 ZC3H12B SNX17 NFE2L1 ATP2C1 LACTB HAT1 CLVS2 NFATC2 TRIP12 RNF115 KIF13B PPIP5K2 SPAG4 AMMECR1 SCUBE3 PBRM1 RAI1 BICC1 PHF20 UBE2B BEST3 SIRT1 RBFOX1 DRD2 CTCF CACUL1 ZDHHC9 PRKRA IFT56 CSE1L KMT2A WDFY3 RALA PAX3 TBC1D10A PHF21A HOXC6 PIGA GOLGA4 WDR77 CRYAB TNFAIP1 NAV3 ZNF384 TPST1 CNOT7 DENND4A NRAP TJP1 SPATA6 SIX2 SMC1B MYH1 PSMB7 KCNN2 GRIPAP1 RECK CASKIN1 NDST1 ATPAF1 CLCN6 FZD7 FOXP2 LRPPRC CLGN LUC7L2 MIER1 SRF NEO1 PAN3 BTK HOXB6 SLC6A9 CDIN1 SOCS7 NFATC4 PRMT5 ZNF513 MED13 CRBN IPO13 NF1 MSANTD2 CTNNB1 PFKFB3 ENOX2 OTUD7B MMD RAP1GDS1 SHC4 NEB OPA1 TRIM8 SLIT1 FGD1 PPP2R2B TIAL1 ATOSA SEC24B TEX10 RFC3 FAP RELCH DCLK2 TNPO3 PANK1 DCAF17 MTF1 NRAS MGA PPFIA3 MED12 BBS4 GDAP1L1 DDX3X PRKAA2 TTC21B AP1G1 KCNV1 MCTP2 MEX3C ABCC5 HSPH1 ANK2 LIAS TASOR DPH5 FGF5 TTC17 LHX2 CREBL2 CUX2 ETS1 PDIA5 HIPK3 VPS13B AGFG1 MAPRE3 CCDC88A SNX24 CASKIN2 TRIM33 PSEN1 CARMIL2 CNTN4 PCDH17 FBXW2 MSX1 KIFAP3 PHYHIP CDK17 BCKDHA ZDHHC8 SHMT2 SAMD4A MME LINGO1 KLHL32 B4GALT4 NLGN2 ZNF189 ZMYND8 ILK PAX9 SLC44A1 FLOT2 PHTF1 ABTB3 KCNB1 RAB18 CCDC120 DNAJB14 MED14 OGA ARHGEF2 TNKS2 MEMO1 RNF24 NRDC NLGN3 GGCX YBX3 LRRC49 NCOA1 DSCAM P2RX2 IL1RAPL1 FER OSBPL6 ST8SIA2 SEMA5B TERF1 SMAD9 CHD8 ZFP64 PKD2 SMARCD1 DLX5 RASAL2 TAX1BP1 GRIK2 CSNK2A2 MYB PIP4P1 EBF3 VCPIP1 WNT5A INTS14 GLCE SCNN1A ZNF687 EYA1 CDK19 NAA15 ALDH6A1 NUMBL SFRP1 ZEB2 ARB2A IDE FGF16 PTPRN ABCA1 GSK3B CACNA1D SNAP25 BRIX1 ZNF367 HIKESHI HECTD2 GRK6 TAF5 STX16 ANP32B SPRY4 SEC63 RUNX1T1 TPD52L1 VLDLR EPHX4 AGO3 ENO2 CHD3 ACSS2 YTHDC1 ULK2 NDUFS1 UGCG SF3B1 UNC119 SLC35F5 CEMIP2 LRRC8A LHX6 PHF19 MGAT5B BMPR2 ST8SIA3 CREB1 SUCO RANBP10 PITPNM1 HIVEP2 ARMH3 DLG1 DOT1L METTL16 EPB41 CSTF3 WNT9A GTF2A2 GDPD5 PKN2 BCL6B INA HOXA2 LMAN2L DLX3 B3GALT2 ARNT GTPBP2 ECE2 BORA NCLN SRSF5 CDC27 ZSWIM8 TEAD4 TTC7B MSH2 CCNT2 ZBTB49 TBX3 ACSL4 PAK3 EYA4 RING1 MMP20 HCK RB1CC1 ARID5A AIFM1 RPS6KB1 ACTN2 DPP10 QKI ATAD2 CAMKMT SLC25A13 SLC4A1AP EML4 TMEM39B RFTN2 NDST2 PHF10 FBXL16 PLEKHO1 KLHDC10 PRMT7 ETV4 PDK2 SH3KBP1 MAPK10 PTEN GMCL1 HELLS STXBP1 ARHGEF6 TRPS1 WASL NECAB3 TENT5A HOXD9 CLTC CYRIB PPP4R2 FXR2 LUC7L CDH10 MAST2 HOXA13 KMT2E IQCH RSPO3 NOS2 TBC1D5 INTS13 KAT5 EFNB2 SUPT16H SMAD6 TRA2A BTBD3 MTOR IPO7 RIC8B DUSP4 KLHL24 CCND1 ERC1 ATRNL1 RIF1 KCNF1 PPP2R5E ACTN1 USP49 MED30 RNF138 ITGA6 SNTB2 HOXA1 TSHZ3 HOXA5 DENND4C SCN8A CCAR1 TP63 CSNK2A1 WDR36 RAB8A WHRN TMEM184B JDP2 SLIT2 KBTBD8 CACNA1C TMEM115 NR4A2 KDM2A SCAMP5 TLNRD1 DLGAP3 DOLPP1 MAPK14 RBBP6 DESI2 TAOK3 LRFN3 STX12 MAP4K4 ATG9A SORBS3 SPRED3 PPP2R5B ERI3 KY ADD1 PIAS2 STAC3 IGF2BP2 POLR3D PLXNC1 MDGA2 SP9 SYN1 BMAL1 DAGLA MAP3K20 ADGRG2 MTSS2 XPR1 STOX2 ONECUT2 NDUFS4 SAMD8 SEC14L3 MCMDC2 YTHDF2 KDM5B SPIN4 MMP17 MTX2 SP1 TLX1 STT3B SUPT6H GID4 ZC3H7B STX6 HOXC8 SLC40A1 ABCE1 CAVIN1 SULF1 SPTBN2 MORC3 PDS5B ARHGAP26 CLOCK KRIT1 TENM1 TMEM168 EXT1 VPS50 NFKBIA PGRMC2 CYP2R1 UST RNF38 TRHR PLCE1 NAA60 CHD4 KAT6A KLHL23 CYBB CCM2 RAB11FIP4 DUS2 NFIC WDR82 DCP2 DZIP3 BRPF3 SF1 SIX1 NCBP1 BCL11B PHF1 KCNK12 ZDHHC17 NUDT12 ERLEC1 ASXL1 DENND2B PCGF5 HERC1 RNF111 SRPK2 KLHL10 CBFB ANK3 RXFP2 DEF6 NOL10 QRICH1 TBK1 INPPL1 GRIN3A FEZ1 BEND5 DR1 CSNK1D PCM1 C3orf70 MAFB VASP CUL2 SMARCA2 MAP3K12 TBC1D1 ARGLU1 FN1 PIM1 PHF3 CDKN2AIP PANX2 STK35 HOXB9 FGFR1 TMEM209 TRMU SFN KCMF1 TRAPPC11 GTF2B GALR1 DDHD1 NSD1 INO80D IKZF5 CFL2 HSF5 SLC4A10 GHSR PLXNB1 CACNA1G PIAS1 SLC6A6 C6orf62 CYP26B1 TRIM23 GAN ATP1B2 FBXL20 POLG PHTF2 MAP3K15 ZNF609 RGMA MEIS2 UBA1 GRIA3 FAM13B MRC2 KCNK10 RBM10 ZYG11B TRHDE TPX2 HS3ST5 PRKAR2B TNPO2 FASTK EIF3D ZNF148 SNRNP70 MAPKAPK5 MAPKAP1 SUPT4H1 RASGRP2 RALGPS2 CYBA MYH3 VAMP2 ZNF800 PEX12 NKX2-5 ACE CLK3
Column: supp_dsr010_dsr010supp_table2.xls-Sheet1-Gene_name
Caption: Supplementary Data

Paper: PMC3111233
